Source: Rummagene, which extracts columns of genes from supplementary tables. Genes are given as human symbols even where the study used another organism, and not in the table's order.

Genes (9): TP53BP2 ZRANB1 ARHGAP29 MFSD2A ABCB4 C2orf42 BARD1 LIFR DPYD
Column: fgene-13-986322.nxml--Gene
Caption: compared to normal tissues (Figures 1A,B). The top 10 significantly different circRNAs are shown (**Table 1**)  Top 10 significantly differentially expressed circRNAsRMSTTP53BP2ARHGAP29BARD1ZRANB1DPYDABCB4LIFRC2orf42MFSD2A

Paper: PMC9513674
